Paper: PMC12089402
Source: Rummagene, which extracts columns of genes from supplementary tables. Genes are given as human symbols even where the study used another organism, and not in the table's order.

Column: 41418_2025_1445_MOESM4_ESM.xlsx-Sheet1-Unnamed_1
Genes (32): AEBP2, ARID5A, BMAL2, ETS1, FOXC1, HOXB3, JUN, MSX1, MYBL1, NFKB1, NFKBIA, NFKBID, NFKBIZ, NFYC, PURA, SHOX2, SOX4, SP1, SP100, SP110, SP140, SP140L, STAT1, STAT3, TP53, TSHZ2, YBX1, YY1, ZBTB21, ZNF136, ZNF140, ZNF267

Column: 41418_2025_1445_MOESM5_ESM.xlsx-Sheet1-Table_S4_FAS_co-transcription_factors
Genes (24): AEBP2, ETS1, MYBL1, NFKB1, NFKBIA, NFKBID, NFYC, PURA, RUNX3, SOX4, SP1, SP100, SP110, SP140L, STAT3, TP53, YBX1, YY1, ZBTB21, ZFAT, ZNF136, ZNF140, ZNF267, ZNF32
